Paper: PMC3235040
Gene lists read by software from the paper's tables and supplementary files (Rummagene). Names were converted to human gene symbols, whatever the organism studied; row order is not kept.

Column: 1476-511X-10-190.nxml--Gene_Symbol
Caption: Differentially expressed transcripts are presented and listed by full and short names in Table **1**  Gene expression resultsER stress and unfolded protein responseATF3ATF4ATF6CEBPBCHOP/DDIT3GADD34IRE1/ERN1NRF2/NFE2L2TRIB3XBP1Chaperones/Protein folding/Unfolded protein response/Protein degradation/Amino acid synthesisASNSCREB3L2CREB3L3DNAJB2DNAJB14DNAJC24EDEM1EDEM3ERO1LBHMOX1/HSP32HSPA13PDIA2PFDN2PSMB1SQSTM1UBE2BSEC61A2SEC61BSEC63Ca2+ homeostasis, signaling and transportATP2B4/PMCA4CAPN1CAPN2CAPN5HERPUD1ITPR1ITPR3PLCD3S100A10S100PSTC2Cell cycle/ApoptosisATF5AURKABIRC5CASP4CCNA2CCND3CCNE1CCNE2CCNFCDC2/CDK1CDK2CDK4CDK5CDK6CDKN2ACDKN2BCDKN2DCUL1KLF4PDCD4PDCD6SFN
Genes (56): CREB3L3 HERPUD1 KLF4 SEC61A2 PDCD6 DNAJC24 CCND3 CCNE1 STC2 CDKN2D ITPR3 SEC63 CEBPB PPP1R15A DNAJB14 SQSTM1 CCNA2 TRIB3 CDK6 PSMB1 SFN CDK4 DNAJB2 EDEM1 ATF4 S100A10 CAPN5 ATF3 CDK2 CASP4 ASNS ERO1B ATF6 HSPA13 CCNE2 CREB3L2 CAPN1 PDCD4 CDKN2A PDIA2 EDEM3 PFDN2 XBP1 PLCD3 SEC61B CDKN2B BIRC5 CCNF S100P ATF5 CUL1 CDK5 ITPR1 AURKA UBE2B CAPN2

Column: 1476-511X-10-190-S1.PDF-0-Unnamed_0
Caption: Differentially expressed transcripts are presented and listed by full and short names in Table **1**  Additional file 1Supplementary gene expression results. Functional categories of significantly differentially expressed transcripts affected in SW620 cells treated with TTA (75 μM) for 24 h, as determined by Affymetrix microarray analysis (P < 0.05)  Click here for file
Genes (7): ATF3 TRIB3 ATF6 PPP1R15A ATF4 XBP1 CEBPB

Column: 1476-511X-10-190-S1.PDF-2-Unnamed_0
Genes (16): SLC43A1 TARS1 SLC38A1 CREB3L3 SLC38A9 DNAJB2 SLC7A11 SLC7A1 CREB3L2 SLC6A9 SLC38A2 DNAJB1 DNAJA1 YARS1 WARS1 SLC38A10

Column: 1476-511X-10-190-S1.PDF-4-Unnamed_0
Genes (13): SIAH1 PSME3 UBE2I SMURF1 UBE2H UBE2B UBE2D3 SQSTM1 UBE3D UBE2Z PSMG2 PSME4 PSMG4

Column: 1476-511X-10-190-S1.PDF-5-Unnamed_0
Genes (16): USP34 ATP2C2 UBE3B USP3 UBR2 UBE3C CALM1 USP2 USP25 USP32 USP53 PEDS1 UBR4 CALHM3 UBR5 UFM1

Column: 1476-511X-10-190-S1.PDF-6-CALM3
Genes (16): CALR DGKG ITPR2 ITPR3 CAMK2D ITPRIP CAPN1 ITPRIPL1 CAMK2N1 CAPN5 ITPR1 HERPUD1 CAPN10 CAPN9 CALU CAPN2

Column: 1476-511X-10-190-S1.PDF-7-Unnamed_0
Genes (16): ITPRIPL2 PIK3C2A PLCG1 SLC3A2 S100A16 S100P S100A3 S100A5 S100A10 S100A11 SLC11A2 PLCD3 STC2 SLC24A1 S100A14 S100A6

Column: 1476-511X-10-190-S1.PDF-9-Unnamed_0
Genes (12): CDC6 CDC7 CCNE2 CDC5L CD24 CCNF CDC25A CDC23 CDC16 CDK11A CDC20 CDC14A

Column: 1476-511X-10-190-S1.PDF-10-CDC26
Genes (19): CDKN3 CDK3 CDKN2C CDK2AP1 CDK4 CDK7 CDC45 CDK5 CDKN1C CDC73 CDC27 CDKN2A CDK6 CDK2 CDC123 CDK5R1 CDCA5 CDKN2D CDKN2B

Column: 1476-511X-10-190-S1.PDF-11-CEBPB
Genes (18): KLF4 CUL1 PPARD VEGFA DUSP1 PPP1R15A KLF11 PCNA POLA1 PDCD4 PDCD2 GADD45A PLK2 SFN CINP POLD1 POLE PDCD6
